Source: Rummagene, which extracts columns of genes from supplementary tables. Genes are given as human symbols even where the study used another organism, and not in the table's order.

Genes (21): KRAS, TP53, MSH2, SMARCA4, APC, FAT1, PIK3CA, DNMT3A, RNF43, CEBPA, NF1, KMT2A, SMAD4, NOTCH1, PARP1, KMT2B, GNAS, CREBBP, BRCA2, RECQL4, MSH6
Column: 12885_2018_4298_MOESM4_ESM.xlsx-Sheet1-Table_S3_Statistical_difference_of_PFS_of_patients_with_or_without_mutations_in_a_specific_gene
Caption: group and the corresponding wildtype group was discovered to be caused by two genes, SMAD**4**  Table S3. Statistical difference of PFS of patients with or without mutations in a specific gene. (XLSX 10 kb)

Genes (183): MTHFR, POLD1, JAK2, ZNF217, SOX2, AXIN2, ARID1A, LZTR1, TUBB4A, PPP2R1A, FANCA, ERBB3, FGFR3, PRSS1, CDKN2A, PAX5, ESR1, EP300, CYP2C9, NTRK1, PTK2, CTNNB1, EPAS1, TOP1, PIK3R2, GNA11, TPMT, STK11, VEGFA, CDKN2B, IGF1R, MTOR, TP53, PKHD1, GRM3, MSH6, PAK3, PTCH1, PMS2, NF1, KDM5A, BCR, PDCD1LG2, RNF43, KMT2A, MYCL, MAP2K1, POLH, PDGFRB, FLT3, ATM, PALLD, DPYD, CTCF, YAP1, PMS1, TSHR, MEF2B, SDHA, ARID2, MED12, SMAD2, PDE11A, NSD1, NBN, PCDH11X, AXL, ABCB1, MPL, CREBBP, HRAS, RPTOR, BCL2L11, ERBB4, EMSY, BLM, UGT1A1, FANCD2, NOTCH2, RECQL4, CDKN2C, RET, ERCC4, FANCE, GNAS, GATA2, LMO1, GATA6, CDK8, SMAD3, DICER1, MYC, TSC2, TUBB3, PRKN, MAX, AKT3, TSC1, RRM1, AR, XPC, ARAF, FGR, MET, BRIP1, FAT1, CHD4, FANCF, BRCA2, AKT1, SMAD4, PHOX2B, LYN, KMT2B, ZNF703, BRCA1, FLCN, PIK3CA, IRF2, LHCGR, XPA, CYP2B6, MLH1, TMEM127, KRAS, EWSR1, MSH2, FBXW7, EGFR, CDKN1C, SDHD, SGK1, FGFR1, SRC, POLE, EPHA2, RAD50, TGFBR2, CYP2D6, JAK3, FGF19, SMARCA4, EPCAM, CEBPA, ERCC2, NOTCH1, ATR, AMER1, RUNX1, CYP2A6, MYCN, BRAF, IL7R, RAD51, CDK4, EXT1, FLT1, GATA1, PDCD1, NF2, MCL1, FGFR4, BRD4, PARP1, PRDM1, CHEK2, WRN, TET2, KIT, FLT4, TNFRSF11A, DNMT3A, PALB2, GSTM2, APC, FANCC, AKT2, ASXL1, CCND1, GNAQ, PIK3R1, TTF1, GRIN2A
Column: 12885_2018_4298_MOESM2_ESM.xlsx-Sheet1-Unnamed_2
Caption: A total number of 411 somatic alterations including single nucleotide variations (SNVs) (n = 3**2**)  Table S2. Genetic alterations detected in targeted NGS with a 416 pan-cancer gene panel from the 33 Chinese mCRC patients. (XLSX 53 kb)

Paper: PMC5921972
